Paper: PMC10537467 (part 2 of 2)
Gene lists read by software from the paper's tables and supplementary files (Rummagene). Names were converted to human gene symbols, whatever the organism studied; row order is not kept.

Column: 40478_2023_1639_MOESM6_ESM.xlsx-Adipocyte_1-ligand
Caption: most abundant fibroblast subpopulations and NM-SCs, rather than Mye-SC, respectively (Fig. 5a; Additional file **6**)  Additional file 6: CellChat inferred ligand receptor interactions
Genes (25): LAMA4, ANGPT2, COL4A5, CDH1, NAMPT, ALCAM, CADM1, HSPG2, JAG1, CD99, VEGFA, SEMA6A, DSG1, CD46, COL1A2, ANGPTL4, LAMC1, LAMA3, APP, PTPRM, LAMB1, MPZL1, SEMA3C, EFNA5, EFNB2

Column: 40478_2023_1639_MOESM6_ESM.xlsx-Adipocyte_1-receptor
Caption: most abundant fibroblast subpopulations and NM-SCs, rather than Mye-SC, respectively (Fig. 5a; Additional file **6**)  Additional file 6: CellChat inferred ligand receptor interactions
Genes (37): EPHA5, SDC1, PTPRM, NOTCH4, CD44, CDH5, CDH11, SDC3, NOTCH2, NOTCH3, PLXNA2, EPHB4, CADM1, SDC2, EPHA3, CD6, KDR, MPZL1, SV2B, PILRA, TEK, JAG1, DAG1, EPHB2, DSC3, PLXND1, FLT1, EPHB1, SV2C, NOTCH1, CD99L2, CDH1, EPHA4, CD74, INSR, PLXNA4, CD99

Column: 40478_2023_1639_MOESM6_ESM.xlsx-Adipocyte_2-ligand
Caption: most abundant fibroblast subpopulations and NM-SCs, rather than Mye-SC, respectively (Fig. 5a; Additional file **6**)  Additional file 6: CellChat inferred ligand receptor interactions
Genes (31): CD46, APP, COL6A2, HSPG2, IL34, EFNB2, CADM1, ANXA1, COL4A5, SEMA6A, CDH1, LAMB1, SEMA3C, NAMPT, MPZL1, COL6A1, CD99, FN1, ALCAM, CNTN1, VEGFA, COL1A1, NECTIN1, JAG1, NRG1, DSG1, COL6A3, PTN, GAS6, EFNA5, COL1A2

Column: 40478_2023_1639_MOESM6_ESM.xlsx-Adipocyte_2-receptor
Caption: most abundant fibroblast subpopulations and NM-SCs, rather than Mye-SC, respectively (Fig. 5a; Additional file **6**)  Additional file 6: CellChat inferred ligand receptor interactions
Genes (44): PILRA, FPR1, PLXNA4, INSR, JAG1, PTPRZ1, CD99L2, PLXND1, NUCLEOLIN, EPHB1, EPHA4, NOTCH2, ALK, DSC3, CSF1R, NRCAM, MPZL1, ERBB3, CD6, CADM1, NOTCH4, ERBB4, EPHA3, NOTCH3, DAG1, SDC1, CDH1, PLXNA2, NOTCH1, EPHB2, SDC3, SDC2, MERTK, KDR, AXL, CD74, SV2B, FLT1, CD44, EPHA5, SV2C, EPHB4, NECTIN3, CD96

Column: 40478_2023_1639_MOESM6_ESM.xlsx-Endo_fibr-ligand
Caption: most abundant fibroblast subpopulations and NM-SCs, rather than Mye-SC, respectively (Fig. 5a; Additional file **6**)  Additional file 6: CellChat inferred ligand receptor interactions
Genes (37): THBS4, APP, NECTIN2, FGF7, CD46, LAMA2, COL6A2, TNXB, JAM3, JAM2, COL6A1, THBS1, PTPRM, ALCAM, LAMA4, PDGFD, CNTN1, COL4A1, MPZL1, NEGR1, JAG1, SEMA3A, FN1, NGF, IGF1, LAMC1, CD99, FGF1, COL1A2, PROS1, COL1A1, LRRC4C, ANXA1, COL6A3, LAMB1, HSPG2, COL4A2

Column: 40478_2023_1639_MOESM6_ESM.xlsx-Epi_fibr-ligand
Caption: most abundant fibroblast subpopulations and NM-SCs, rather than Mye-SC, respectively (Fig. 5a; Additional file **6**)  Additional file 6: CellChat inferred ligand receptor interactions
Genes (38): COL6A1, JAM3, FGF7, CD46, PROS1, IGF1, TNXB, PTPRM, LAMB1, LAMA4, COL1A2, MPZL1, CD99, LAMA2, APP, COL6A6, ANGPTL1, JAM2, HSPG2, SEMA6A, FN1, IL16, ANXA1, SEMA3C, PDGFD, CNTN1, NEGR1, KITLG, RELN, COL6A2, JAG1, COL6A3, COL4A1, NECTIN3, COL4A2, COL1A1, THBS1, LAMC1

Column: 40478_2023_1639_MOESM6_ESM.xlsx-Fibroblast_4-ligand
Caption: most abundant fibroblast subpopulations and NM-SCs, rather than Mye-SC, respectively (Fig. 5a; Additional file **6**)  Additional file 6: CellChat inferred ligand receptor interactions
Genes (39): PTN, CNTN1, FGF10, PDGFD, PTPRM, LAMA2, APP, COL6A1, RELN, IL16, PROS1, ANXA1, JAM2, COL6A3, LAMC1, NEGR1, NECTIN3, SEMA3C, ANGPTL1, COL4A2, COL1A2, COL6A2, TGFB2, FGF7, POSTN, NRXN3, HSPG2, JAM3, COL4A1, COL1A1, CD99, LAMB1, KITLG, FN1, CD46, MPZL1, LAMA4, TNXB, IGF1

Column: 40478_2023_1639_MOESM6_ESM.xlsx-Fibroblast_5-ligand
Caption: most abundant fibroblast subpopulations and NM-SCs, rather than Mye-SC, respectively (Fig. 5a; Additional file **6**)  Additional file 6: CellChat inferred ligand receptor interactions
Genes (25): CNTN1, COL6A3, LAMB1, COL1A1, NRXN3, COL1A2, PDGFD, COL4A2, NEGR1, CD99, TNXB, FGF1, JAM3, FN1, JAM2, IGF1, LAMA2, LAMA4, LAMC1, BMP5, APP, COL6A1, CD46, COL6A2, HSPG2

Column: 40478_2023_1639_MOESM6_ESM.xlsx-LEC-ligand
Caption: most abundant fibroblast subpopulations and NM-SCs, rather than Mye-SC, respectively (Fig. 5a; Additional file **6**)  Additional file 6: CellChat inferred ligand receptor interactions
Genes (32): EFNB2, SEMA6A, EFNA5, LAMB1, COL4A1, COL4A2, APP, HSPG2, CD99, SEMA3A, NRXN3, ANXA1, COL6A2, NRG3, SEMA3D, COL4A5, PECAM1, NECTIN2, LAMA2, LAMA4, TNXB, LAMC1, PTPRM, IGF1, RELN, ANGPT2, NECTIN3, CD46, FN1, COL1A2, CDH5, PDGFD

Column: 40478_2023_1639_MOESM6_ESM.xlsx-Lymphocyte-ligand
Caption: most abundant fibroblast subpopulations and NM-SCs, rather than Mye-SC, respectively (Fig. 5a; Additional file **6**)  Additional file 6: CellChat inferred ligand receptor interactions
Genes (14): CD6, ADGRE5, ANXA1, CD99, FN1, COL1A2, PTPRC, TGFB1, CD226, LAMA2, COL1A1, CD46, CD96, SEMA4D

Column: 40478_2023_1639_MOESM6_ESM.xlsx-Lymphocyte-pathway_name
Caption: most abundant fibroblast subpopulations and NM-SCs, rather than Mye-SC, respectively (Fig. 5a; Additional file **6**)  Additional file 6: CellChat inferred ligand receptor interactions
Genes (9): CD96, SEMA3F, CD6, CD46, CD226, CD99, ADGRE5, PTPRC, FN1

Column: 40478_2023_1639_MOESM6_ESM.xlsx-Mast-ligand
Caption: most abundant fibroblast subpopulations and NM-SCs, rather than Mye-SC, respectively (Fig. 5a; Additional file **6**)  Additional file 6: CellChat inferred ligand receptor interactions
Genes (10): ANXA1, COL1A1, LAMA2, PTPRC, CD46, FN1, COL1A2, PROS1, HSPG2, COL6A3

Column: 40478_2023_1639_MOESM6_ESM.xlsx-Melanocyte-ligand
Caption: most abundant fibroblast subpopulations and NM-SCs, rather than Mye-SC, respectively (Fig. 5a; Additional file **6**)  Additional file 6: CellChat inferred ligand receptor interactions
Genes (30): CD46, JAM3, COL4A2, LAMA2, APP, SEMA3C, COL6A3, LAMB1, ALCAM, PTPRM, CD99, SEMA6A, FN1, LAMC1, COL6A1, COL1A2, IL16, CNTN1, CDH1, HSPG2, NAMPT, EFNA5, NECTIN3, WNT5B, LAMA4, COL1A1, CADM1, NRXN3, GAS6, COL6A2

Column: 40478_2023_1639_MOESM6_ESM.xlsx-My_SC-ligand
Caption: most abundant fibroblast subpopulations and NM-SCs, rather than Mye-SC, respectively (Fig. 5a; Additional file **6**)  Additional file 6: CellChat inferred ligand receptor interactions
Genes (41): IL16, COL6A1, FN1, CD99, COL1A1, HLA-DRA, COL4A1, LAMA3, NRXN1, APP, COL6A2, PROS1, LRRC4C, CD46, CDH4, LAMA4, ANXA1, RELN, SEMA3A, MPZ, TNC, FGF1, IL34, SEMA6A, COL1A2, NRG1, CD22, SEMA3B, NEGR1, LAMA2, ANGPT2, JAM3, ALCAM, CDH1, LAMC1, HSPG2, CADM1, LAMB1, NCAM1, FGF7, COL4A2

Column: 40478_2023_1639_MOESM6_ESM.xlsx-Myeloid_1-ligand
Caption: most abundant fibroblast subpopulations and NM-SCs, rather than Mye-SC, respectively (Fig. 5a; Additional file **6**)  Additional file 6: CellChat inferred ligand receptor interactions
Genes (24): NAMPT, HLA-DQA1, TGFB1, HLA-DMB, COL1A2, HLA-DRB1, HLA-DPB1, PECAM1, PTPRC, CADM1, APP, HLA-DPA1, HLA-DRB5, ANXA1, ALCAM, WNT2B, HLA-DRA, VSIR, PDGFC, HLA-DMA, SEMA4D, HLA-DQB1, LAMA2, CD46

Column: 40478_2023_1639_MOESM6_ESM.xlsx-Myeloid_2-ligand
Caption: most abundant fibroblast subpopulations and NM-SCs, rather than Mye-SC, respectively (Fig. 5a; Additional file **6**)  Additional file 6: CellChat inferred ligand receptor interactions
Genes (60): LAMB1, JAG1, MPZL1, HLA-DRB1, COL6A1, COL1A1, COL6A3, HLA-DQA1, PECAM1, ALCAM, HLA-DPA1, PTPRC, NAMPT, TGFB1, HLA-DMA, JAM2, PDGFC, COL1A2, HLA-DRB5, NRXN1, JAM3, COL6A2, PDGFD, FGF7, CD46, THBS4, LAMC1, APP, CADM1, CNTN1, SEMA3A, NECTIN3, PTPRM, TNXB, HLA-DQB1, WNT2B, THBS2, NEGR1, COL4A2, VSIR, FN1, NGF, NRXN3, HLA-DRA, HSPG2, NECTIN2, HLA-DMB, ANXA1, PROS1, SEMA4D, FGF1, COL4A1, THBS1, HLA-DPB1, LAMA4, LAMA2, LRRC4C, CD99, IGF1, SEMA3C

Column: 40478_2023_1639_MOESM6_ESM.xlsx-NM_SC_1-ligand
Caption: most abundant fibroblast subpopulations and NM-SCs, rather than Mye-SC, respectively (Fig. 5a; Additional file **6**)  Additional file 6: CellChat inferred ligand receptor interactions
Genes (39): SEMA3C, LAMB1, NEGR1, COL6A2, NCAM1, SEMA3B, PROS1, NECTIN3, COL1A2, TNXB, LAMA2, HSPG2, COL1A1, CNTN1, COL4A1, FN1, NRG1, COL6A3, CSPG4, NRXN1, NRXN3, RELN, ALCAM, FGF2, PDGFA, CD99, LAMA4, CADM1, COL6A1, PTPRM, CD46, APP, COL4A2, ANXA1, LRRC4C, LAMC1, PTN, EFNA5, IL34

Column: 40478_2023_1639_MOESM6_ESM.xlsx-NM_SC_1-receptor
Caption: most abundant fibroblast subpopulations and NM-SCs, rather than Mye-SC, respectively (Fig. 5a; Additional file **6**)  Additional file 6: CellChat inferred ligand receptor interactions
Genes (40): NTNG1, FGFR2, SDC3, NRCAM, NECTIN1, SV2C, NLGN1, EPHA3, PDGFRA, JAG1, NECTIN2, PLXND1, PILRA, EPHB2, ALK, CD6, FGFR1, FPR1, SV2B, NUCLEOLIN, CD99L2, SDC2, CD99, EPHA5, CD44, SDC1, NCAM2, PTPRZ1, CD74, PTPRM, CADM1, EPHA4, AXL, ERBB4, NCAM1, DAG1, CSF1R, NEGR1, ERBB3, PDGFRB

Column: 40478_2023_1639_MOESM6_ESM.xlsx-NM_SC_2-ligand
Caption: most abundant fibroblast subpopulations and NM-SCs, rather than Mye-SC, respectively (Fig. 5a; Additional file **6**)  Additional file 6: CellChat inferred ligand receptor interactions
Genes (72): JAG1, ANXA1, THBS1, IGF1, PDGFC, HLA-DRB1, NEGR1, MPZL1, COL1A1, TGFB1, HSPG2, RELN, JAM2, LAMB1, ANGPTL1, APP, NAMPT, NRXN1, COL4A1, CD99, VSIR, PTPRM, COL6A2, PROS1, NRXN3, CNTN1, HLA-DPB1, CADM1, NECTIN3, KITLG, LAMA2, FGF1, FGF7, CD46, THBS4, ALCAM, LAMC1, NECTIN2, LRRC4C, SEMA4D, ADGRE5, PTN, COL1A2, THBS2, SEMA3A, COL6A1, HLA-DRA, FGF2, IL34, PTPRC, NRG1, HLA-DPA1, PDGFA, PECAM1, CSPG4, WNT2B, COL4A2, FN1, JAM3, OCLN, SEMA6A, MPZ, EFNA5, PDGFD, COL6A3, SEMA3C, TNXB, NCAM1, NGF, SEMA3B, LAMB2, LAMA4

Column: 40478_2023_1639_MOESM6_ESM.xlsx-NM_SC_2-receptor
Caption: most abundant fibroblast subpopulations and NM-SCs, rather than Mye-SC, respectively (Fig. 5a; Additional file **6**)  Additional file 6: CellChat inferred ligand receptor interactions
Genes (66): NGFR, IGF1R, PLXNB1, MRC1, CD226, JAG1, EPHA4, CADM1, FGFR1, KIT, PLXNA2, CD99, PTPRM, SDC2, NLGN1, CSF1R, NUCLEOLIN, NECTIN1, CD6, NEGR1, FPR1, CD44, PLXND1, JAM3, EPHB2, ALK, PECAM1, OCLN, IGSF11, AXL, FGFR2, SV2C, CD47, SV2B, CD99L2, CD22, SDC3, PLXNA4, NOTCH2, EPHA5, MPZ, INSR, PDGFRA, NOTCH1, NCAM2, PILRA, MPZL1, NOTCH3, CD36, EPHA3, CD4, CD55, NOTCH4, CD74, NTNG1, NECTIN2, NRCAM, DAG1, PLXNB2, PDGFRB, PTPRZ1, ERBB4, ERBB3, SDC1, JAM2, NCAM1

Column: 40478_2023_1639_MOESM6_ESM.xlsx-Peri_fibr-ligand
Caption: most abundant fibroblast subpopulations and NM-SCs, rather than Mye-SC, respectively (Fig. 5a; Additional file **6**)  Additional file 6: CellChat inferred ligand receptor interactions
Genes (38): OCLN, COL4A1, SEMA3C, APP, COL6A2, TNXB, LAMA2, FN1, JAM3, JAM2, PROS1, MPZL1, COL1A2, NGF, GAS6, EFNB1, ANXA1, FGF1, LAMB1, HSPG2, JAG1, NRXN1, FGF7, COL6A3, NECTIN2, LAMA4, PDGFD, CD46, LAMC1, CNTN1, EFNA5, VSIR, COL1A1, THBS1, CD99, COL6A1, COL4A2, THBS4

Column: 40478_2023_1639_MOESM6_ESM.xlsx-Pericyte-ligand
Caption: most abundant fibroblast subpopulations and NM-SCs, rather than Mye-SC, respectively (Fig. 5a; Additional file **6**)  Additional file 6: CellChat inferred ligand receptor interactions
Genes (25): COL6A1, ANGPT2, CD46, PTPRM, COL1A1, LAMA2, COL1A2, COL4A2, ANXA1, JAG1, COL6A3, CD99, LAMB1, LAMA3, HSPG2, COL6A2, KITLG, COL4A1, ANGPT1, LAMC1, LAMA4, FN1, COL4A5, APP, BMP5

Column: 40478_2023_1639_MOESM6_ESM.xlsx-Prolif_1-ligand
Caption: most abundant fibroblast subpopulations and NM-SCs, rather than Mye-SC, respectively (Fig. 5a; Additional file **6**)  Additional file 6: CellChat inferred ligand receptor interactions
Genes (16): PTPRM, LAMB1, COL1A1, ALCAM, LAMA2, COL4A2, NRG1, NCAM1, COL6A3, COL6A2, COL4A5, CADM1, COL1A2, CD46, SEMA3C, FN1

Column: 40478_2023_1639_MOESM6_ESM.xlsx-Prolif_2-ligand
Caption: most abundant fibroblast subpopulations and NM-SCs, rather than Mye-SC, respectively (Fig. 5a; Additional file **6**)  Additional file 6: CellChat inferred ligand receptor interactions
Genes (11): COL1A1, LAMB1, SEMA6A, NRG1, ALCAM, COL1A2, NCAM1, COL6A2, ANXA1, COL4A2, FN1

Column: 40478_2023_1639_MOESM6_ESM.xlsx-Unknown_1-ligand
Caption: most abundant fibroblast subpopulations and NM-SCs, rather than Mye-SC, respectively (Fig. 5a; Additional file **6**)  Additional file 6: CellChat inferred ligand receptor interactions
Genes (21): APP, LAMA2, LAMB1, SEMA3A, PTN, COL6A2, COL1A1, NRG1, COL4A2, COL6A1, COL4A5, TGFB2, COL6A3, FN1, ALCAM, NCAM1, COL1A2, CADM1, LAMA4, BMP5, PTPRM

Column: 40478_2023_1639_MOESM6_ESM.xlsx-Unknown_2-ligand
Caption: most abundant fibroblast subpopulations and NM-SCs, rather than Mye-SC, respectively (Fig. 5a; Additional file **6**)  Additional file 6: CellChat inferred ligand receptor interactions
Genes (49): FGF7, FN1, COL4A1, IL16, NEGR1, LRRC4C, SEMA3C, NCAM1, CADM1, NRG1, NRXN3, COL4A3, THBS1, TNXB, CNTN1, NRXN1, JAM3, NRG3, CDH1, BMP6, SEMA3A, SEMA3D, SEMA3E, LAMA1, NECTIN3, LAMC1, COL1A1, ALCAM, PTPRM, JAM2, LAMA4, CDH2, EFNA5, LAMA3, CD96, PDGFC, LAMA2, BMP5, PDGFD, COL1A2, APP, LAMB1, PROS1, COL4A2, CDH4, TNR, NRG4, RELN, TNC

Column: 40478_2023_1639_MOESM6_ESM.xlsx-Vasc_endo_1-ligand
Caption: most abundant fibroblast subpopulations and NM-SCs, rather than Mye-SC, respectively (Fig. 5a; Additional file **6**)  Additional file 6: CellChat inferred ligand receptor interactions
Genes (35): FN1, PROS1, PDGFD, WNT2B, COL4A2, SEMA6A, JAG1, PTPRM, LAMB1, COL1A2, TNFSF10, PECAM1, NECTIN2, HLA-DRA, ANGPT2, TNXB, LAMA2, APP, CD99, LAMA3, CD46, VEGFC, COL4A1, COL1A1, JAM2, HSPG2, JAM3, CDH5, HLA-DRB1, EFNB2, LAMA4, LAMA5, NAMPT, LAMC1, ANXA1

Column: 40478_2023_1639_MOESM6_ESM.xlsx-Vasc_endo_1-receptor
Caption: most abundant fibroblast subpopulations and NM-SCs, rather than Mye-SC, respectively (Fig. 5a; Additional file **6**)  Additional file 6: CellChat inferred ligand receptor interactions
Genes (35): PILRA, NOTCH3, EPHA4, INSR, TEK, CD99, PDGFRB, CDH5, EPHB4, EPHB2, SV2B, KDR, SV2C, CD99L2, JAM3, JAM2, NOTCH1, EPHB1, SDC1, JAG1, CD4, PLXNA4, PECAM1, DAG1, FPR1, NOTCH4, PTPRM, PLXNA2, CD44, CD226, TNFRSF10A, CD74, AXL, NOTCH2, FLT4

Column: 40478_2023_1639_MOESM6_ESM.xlsx-Vasc_endo_2-ligand
Caption: most abundant fibroblast subpopulations and NM-SCs, rather than Mye-SC, respectively (Fig. 5a; Additional file **6**)  Additional file 6: CellChat inferred ligand receptor interactions
Genes (39): ESAM, LAMC1, LAMA5, PECAM1, TNFSF10, COL4A1, ANGPT2, PTPRM, CDH5, HLA-DRB1, JAM2, CD46, JAG2, SEMA3G, LAMA2, TNXB, FGF2, COL4A2, EFNB2, BMP6, LAMB1, KITLG, VEGFC, DLL4, FN1, MPZL1, APP, CD99, NECTIN2, LAMA4, COL1A2, HSPG2, ANXA1, PDGFD, EFNA5, WNT2B, JAG1, JAM3, LAMA3
